Paper: PMC11432537
Gene lists read by software from the paper's tables and supplementary files (Rummagene). Names were converted to human gene symbols, whatever the organism studied; row order is not kept.

Column: ijms-25-09902.nxml-Table_2-Gene
Genes (5): HNRNPA1 HNRNPA3 HNRNPDL HSP90AB1 HSPA1A

Column: ijms-25-09902.nxml-Table_3-Gene
Genes (9): AHNAK HNRNPDL HSP90B1 HSPA1A HSPA5 ITGB5 PABPC4 TUBB6 YWHAG

Column: ijms-25-09902.nxml-Table_4-Gene
Genes (9): ACTB ACTBL2 AHSG CANX HNRNPD NPM1 P4HB RPS12 TUBB6
